Paper: PMC5944837
Gene lists read by software from the paper's tables and supplementary files (Rummagene). Names were converted to human gene symbols, whatever the organism studied; row order is not kept.

Column: v1.xml-Table_1-Gene
Genes (8): ORAI1, STIM1, SLC24A4, SLC4A4, TRPM7, CFTR, CNNM4, SLC4A2
